Paper: PMC6562010
Gene lists read by software from the paper's tables and supplementary files (Rummagene). Names were converted to human gene symbols, whatever the organism studied; row order is not kept.

Column: 13167_2019_170_MOESM6_ESM.xls-Sheet1-Unnamed_1
Caption: family, and potential targets of drugs. Based on those 1174 identifiers, a total of 19**2**  (XLS 142 kb)
Genes (463): TSPAN1 EIF3G MT-ND2 ATP6V1D RBP4 ACAT2 ALDH16A1 ADRA2A TUBB4A SOD3 ALB STAT5A DES EIF4A2 LMNB1 CYBA DNAJC3 MYH14 HMGCS2 ACTC1 COL6A6 BLVRB XPC RPL12 BCAT1 EIF3H GNAI1 PRKAR2B HLA-C SLC2A3 PICALM RHOJ COX7A2 TIMP3 WNT10A TOMM70 OGDH CHI3L1 YKT6 MDH2 F12 MYLK KLK6 JAK2 APOE CRABP2 ATP6V0C H1-0 ANXA5 GCSH AKAP12 COL1A2 CS NOTCH2 MT-ND5 FH HNMT DCN HSD3B7 STAT5B SORBS3 HLA-DRB5 UCHL1 CD40 FLNA HSPA12A BDH1 FCGR2A NUDT4 EIF3K ACP6 ABLIM1 CYP1B1 TNFSF10 AFG3L2 CD55 NAMPT PRKG1 C5 KRT6B GNG12 CALR HMGCR GJA1 HMOX2 VTN AMT GSTM3 UBC HSPB6 EIF3I GNB4 ADD1 HAAO CA1 GNAO1 SMPDL3B RPS28 LMNB2 AGO1 COL21A1 COL2A1 DSP DNAJC9 PRPH PTPN11 ABCB10 COL10A1 SLC11A2 CTSG MAPK4 BAG1 HEPH TSPAN6 FHIT SCNN1A COL6A1 JAM3 DNAJC10 GSTK1 ARHGEF10 COL4A6 ITGAM ENPP6 PTPRM GK S100A9 FTL WNT5B CES1 CACNA2D1 EIF3E BCL2L1 VWF COL5A1 MT-CO2 ENDOG GPD2 CXADR CAV2 TTR THOP1 ADH1B PTBP1 RPL23A CD82 EIF3C GJB2 GNG4 KRT16 HRG ALDH18A1 PAFAH1B2 CPT2 OGDHL MUC1 HLA-DPA1 ALPG AHSG EHHADH PDIA6 PAFAH1B1 HIBCH MTHFD1L FGFR4 MT-CYB RPS12 SCP2 PRKCA CDKN2C IGFBP3 CYP2S1 DHRS2 COMT CAPN2 KRT18 AK1 MT-ATP6 COL1A1 COL5A2 VIM NUDT2 SEMA3B HMGA1 SEPTIN7 PPP3CA SIRPA TXN2 RSU1 GDI1 CYC1 COX4I2 SSH3 YBX3 ATPAF1 HSPA5 DYNC1I2 UBXN4 MX1 CMA1 CKMT2 FLNB RPLP1 NFIA H1-4 APOC1 HSP90B1 PPIF AIFM1 PRKACB SPR RRAS2 ANXA2 HMOX1 PRDX2 VDAC1 NMNAT1 APOC3 RPL9 C7 BIRC6 DNAJB12 HLA-DMA CACNG6 HSD3B2 ATPAF2 HBB LYN LDLR CD59 GATM PARVA SERPINC1 LAMA2 NTRK1 CYB5A COX6C H1-2 IGFBP5 PAWR RPS29 ATP5MC1 FABP4 SMARCC1 ILK HLA-DPB1 PECR HTRA1 MYH11 CYCS DVL2 GPX7 SELENOT SLC23A2 H1-10 GGH TAP1 KNG1 PPP1R7 ITPR1 GSTM1 HSD17B4 SPTAN1 CDKN2A CXCL12 ADAM10 IDH3B IDI1 TLR2 WNT2B ACO1 RRAS SEPTIN11 HLA-A ECI1 TJP1 TAP2 SEPTIN8 PYCR1 SRGAP3 CAVIN1 JAM2 HNRNPA2B1 P4HB EIF3L DPYSL2 FSCN1 ATP6V1B1 SLC25A5 HLA-DRA CAV1 ARHGDIA GNA11 ACTB MPRIP NT5E PTPN23 MT-CO1 FXN ACOX1 DNAJB1 IGFBP2 SHMT2 CRABP1 KRT7 COL3A1 RARRES2 DYNC2H1 PDGFRB NR2F2 COPB1 ACP2 GSTA2 ECHS1 BCL2 SLC25A13 FZD7 PDIA3 CYBRD1 MRC2 BDH2 ACP3 CYP4X1 RPS19 HLA-DRB1 PLCB3 UQCRH HSPG2 AKAP1 PTGS1 COL16A1 FABP3 HLA-E PTPN2 C6 PITRM1 KRT8 DNAJC8 ADH5 IDH3A LMNA PRDX5 COX4I1 TSPAN3 PLCH1 KRT86 MYO6 WNT4 GSTM2 XRCC6 GNG7 RPS3 ALPL EDNRA UBE2O APCS IL4I1 SLC27A4 DPYSL5 SEPTIN9 DVL1 ADAM17 KRT19 ARPC1B GSTP1 GSTM5 GLDC FERMT2 COL8A1 XRCC5 HSPE1 HLA-DQB1 COL4A1 IFITM1 AGO3 CAPNS1 FOLR1 ERP29 PSAT1 ACAA1 FAU RPS21 TOMM40 AP1M2 GSTM4 RECK UGT8 AOC1 CYP17A1 BRK1 IL1RAP GNB1 AMACR GSTZ1 COL6A3 SMAD1 SLC25A10 GAMT CKB TOMM5 LPAR1 TIMM8A ELMO2 ANPEP CYP19A1 ALDH1L1 HTRA2 CSNK2A2 SERPIND1 GSN HLA-DQA1 ALDH1A1 CAMK1 MSR1 USP47 EIF3D SPTBN1 COL4A2 CAPN6 C9 APOH SEPTIN10 TGM2 COX17 ADAM28 TGFB1I1 MCM7 ADD3 SCARB1 ESD CYP4B1 CDH11 AMBP TRAP1 RDX TNS1 RPS20 PEBP1 SLC2A5 C1QBP TXNDC12 TM7SF2 MAOB APOA2 PYCR2 COL6A2 HSPA12B HMGB1 CYP2J2 POLR2E GPX1 EIF3F PSMB10 RBP1 PCK2 IDH2 PLG PRKACA GLUD2 RDH10 S100A8 FMO1 COX7A2L

Column: 13167_2019_170_MOESM9_ESM.xls-Sheet1-Unnamed_1
Caption: post-translational modifications (PTMs) of those hub molecules were predicted with SysPTM database (Supplementary Table **5**)  (XLS 86 kb)
Genes (93): COL14A1 P4HB TUFM ERP29 GSTM3 PDIA5 TXNDC12 MRPL46 ITPR1 ERO1A ECHS1 VAT1 GSTM2 PRELP COL2A1 EIF3E HIBCH EIF3D COL4A2 GNAI1 RPS20 RPL12 H1-0 ECHDC1 OGN MRPL49 GSTM1 COL6A6 PRDX4 MACROH2A1 GNB4 ALDH1A1 HEBP1 SRPRB HYOU1 COL1A1 SEC61B MRPS12 LUM TSFM GGT5 RPS3 RRAS2 H2AX TALDO1 RPL9 H1-4 HSPE1 BANF1 ADH5 XRCC6 GSTK1 H2BC11 RPL23A CXCL12 MRPS23 EHHADH PRKACB ASPN ALDH1L1 GSTM5 MRPS15 GPX7 ACTR1B GLDC RRAS GFM1 RDH10 DNAJB1 COL6A1 EIF3I MTIF2 COL6A2 HSPA5 PECR H1-10 HSD11B1 COL8A1 DNAJC3 AK1 H2AZ1 RPS19 PRKACA ALDH18A1 ADRA2A ALB COL16A1 H1-2 MRPS9 ACAA1 MRPS6 BDH2 COL3A1

Column: 13167_2019_170_MOESM5_ESM.xls-Sheet_1-Unnamed_2
Caption: A total of **1**  (XLS 242 kb)
Genes (1115): HSD17B4 PPP1R13L DEPTOR BLVRB AIG1 DSP NMNAT1 H2AC12 MRPS17 SLC39A11 PCK2 SPTBN1 DPYSL5 IPO9 MYLK EIF3G DDAH2 EHD2 RNH1 HEPH HMCN2 PHEX GNG4 CRABP1 RNASEH2A PALM FLNA LEMD2 TMEM186 HM13 CYP19A1 IL4I1 FBLN5 POLRMT COX4I2 TSPAN6 DVL2 HYI OLFML1 EPHX4 LRPPRC COL5A1 SYNGR2 MCAM PRNP SSPN ACOT11 RDH10 ZNF207 AAMDC CD34 MFAP2 H2AZ1 SLC16A2 EIF3K SSR1 RSU1 FDX1 TSFM KRT6B POFUT1 POC1B-GALNT4 TBCEL SYNE1 DTX3L AGMAT CHPF2 HTRA3 SYNPO2 AP1M2 SH3PXD2B XPO4 AMT FH ACOT8 AGO3 TELO2 TINAGL1 NUDT19 AHCYL2 RAB43 AKR1B1 DSG2 CERS5 RECK CKMT1A RHOJ TPR B3GNT9 RGL2 CD82 STXBP1 APOE LMNB1 SLC11A2 ECHS1 CKMT2 KRT8 DNAJC10 GPX1 TIMP3 TSTD1 MRPS21 LPCAT1 COL21A1 PRKACA VDAC1 UNC93B1 PRKACB PDIA5 PKHD1L1 C6 MRPS6 RMDN2 LMNB2 OSBPL8 LTF SNX18 FHIT PICALM CAV1 BDH2 POMT1 CD40 CAPNS1 NID2 HAAO FERMT2 GRPEL2 MAP1S ALPG MTHFD1L ASS1 EIF3E PSAT1 EPB41L2 CACNA2D1 WNT4 COL6A1 PDLIM7 SRGAP3 ATPAF2 MGME1 REEP4 CAVIN2 SEMA3B SPON1 CHODL PTPN11 BGN TMEM41A PTPRM WFS1 XRCC6 HSPE1 SERPINE2 NAXE IGFBP2 DSTN H4C1 APOBEC3F OGDHL AGR3 VANGL2 MRPS10 TNS1 PPM1F TUBB4A MRM1 COL10A1 ENG ME3 PTGIS COX18 ANKRD13A BIRC6 GNAO1 CAPN2 NME4 TAP2 SELENOF SNX21 TMEM164 RBM25 GSTM1 ACAT2 FZD7 TMED5 COA6 GSTK1 USP47 SUMF1 LMOD1 RPL23A SPINT2 ABCD3 DNAH3 DNAJB12 DOCK4 NIPSNAP1 ALDH1A1 UGGT1 CALHM2 CALD1 STAR UBXN4 ERP44 NTRK1 LGALS3BP CA2 EML1 HNRNPDL CNPY3 SF3B2 ATAD3A GFRA3 PTGS1 DNAJC3 MESD TGM2 MECP2 MSR1 MCRIP1 JPT2 PDLIM3 FBN1 NRBP1 LXN PRKCA GLDC HLA-DPA1 STARD3 COX4I1 CALU CTSG SEC22B ISOC2 ECI1 LOXL1 C9 DHRS2 GASK1B HLA-DQA1 PLOD2 MFAP4 MSLN TLR2 LAMA2 APBB1 GNPAT IGFBP5 MRS2 PEX13 ABCB10 ADH1B IDH3B WNT10A MAP4 LARP4 MAPRE2 TRIOBP RARRES2 SLC39A6 GLYR1 TIMCC MIPEP GPD2 GNAI1 CC2D1A ETHE1 LETM1 PTPN23 TCEAL6 MAIP1 CYCS PNKD PALLD LGALS1 SCP2 HRNR ATPAF1 LAMC2 EGLN1 TAP1 PLG GPX7 PURA SVIL AMBP H1-0 MUC1 SRPRB LMNA FABP4 HMGA1 STRN4 NEMP2 NCDN ARHGEF10 TGFB1I1 NT5E THEM6 C18orf32 KIF23 LYPLA1 PSMB10 SOD3 MBP GULP1 MVP BIN1 SCARB1 ACOX1 COX7A2 SGPL1 CYBA RPS21 HSD3B7 THOP1 HMOX2 RPS19 FMO1 THUMPD3 PECAM1 PLCH1 DPT CAVIN3 TMEM109 OXNAD1 CHI3L1 ADAM17 XPOT NFXL1 SRSF1 TNXB CD55 XIRP1 SELENBP1 SSH3 SRSF7 SLC26A2 HSD11B1 MYH11 SMARCC1 C7 GZMK CENPF HTATIP2 GALNT10 SPTLC2 PELO COA7 PTTG1IP AGRN MBOAT1 OR1M1 SLC25A19 ATP6AP2 DNAJC8 SMPDL3B SGCE MRPS9 MT-CO1 PDGFRB CKB SLC25A10 CDKN2A ABHD11 AGR2 MSRB2 HRG NEGR1 PCDHA12 NUCLEOLIN LYN DTNB HSPA12B ADAM28 GJA1 ATP6V1B1 CXCL12 GNPTG TJP1 ENDOD1 NHERF1 HINT2 SORBS3 NUCKS1 LAGE3 LDLR MACROH2A2 COX6C ALPL MANF RPAP3 YBX3 APOH DNAJB1 TMPO PHYH SLC25A33 TBL2 EMILIN1 PDLIM5 CYP11A1 CYC1 MDH2 BRI3BP ALDH18A1 HIBCH MTFMT CYP1B1 PEX11G C19orf67 CXADR GNB1 JAM3 MRPL46 RNF13 CYP2J2 EIF3F JAM2 HMGN4 CES1 SLC23A2 TMEM47 SPARCL1 TSPAN9 COX17 SUN1 SND1 SLC5A3 EFEMP1 HLA-DPB1 SLC34A2 LMAN2 STAT5A DYNLL2 CDC50B SLC27A4 PITRM1 MPC1 SH3BGRL3 SRM ZNF512 UCHL1 KRT19 GALNT7 CDH11 TXNDC12 MPRIP FKBP7 CPA3 CD9 HLA-DQB1 SLC35B2 CYBRD1 SPR QNG1 ACBD6 MRPL52 DIP2C ELOVL1 TRIAP1 H1-2 DOCK8 GANAB CRISPLD2 TMEM120B EDEM3 MT-CYB HMGN2 LANCL1 SIL1 TMED9 PEX2 PGLYRP2 SIGLEC16 IRGQ COX7A2L CPT2 CALHM6 AGBL1 TDRKH PHF8 SCARF2 BST1 PAAF1 PPP3CA MT-ND5 ZMPSTE24 HKDC1 BNIP3 ACP6 APOC3 HGSNAT PGM5 GSTM2 VIM NUP37 OGN KRT7 C1orf53 CTNNAL1 NUP210 EMILIN3 BRK1 ACTB ST13 EIF3C ADCK5 WDFY3 GSDME MRPL54 ERP29 AFG3L2 PACS1 PRPH FAM185A HLA-E EEF1A2 ST6GALNAC1 COL4A1 CYP2S1 HNRNPR MRPL55 ACAA1 SEC61B SPATS2L ZNF275 TXN2 CHCHD2 RNASET2 COMT ABRACL RRAS2 TRAP1 PDHB PREP AOC3 COPB1 TSPAN15 DEFA1 SCRN1 MYO6 H2BC12 AMACR SLC25A15 MFAP5 TOMM70 DYNC2H1 EMC2 TACSTD2 GYG1 PCBP2 ASPN IARS2 AGO1 WNT2B ADD3 ACOT13 TUFM MAOB FCGR2A HP1BP3 DVL1 ACP2 B3GNT2 ANTXR2 BASP1 SHMT2 IL1RAP SBF2 PKD2 AK4 MRPL53 PLOD1 AK1 H2BC11 TSPAN8 DNAH5 SLC2A5 CNN3 COPS2 PGM1 TMEM175 DPYSL3 FOXRED1 COLEC11 S100A14 MCM7 RPS28 CLEC3B TIMM8A LYRM2 SERPIND1 APCS PSIP1 MRPL51 H1-10 NOBOX SNTB1 PDCD4 MIB2 SAG ANK1 SELENOK COL16A1 CACNG6 ATP5MC1 MCTP2 PTPN2 SNAP29 EPB42 MRM2 C15orf61 CARHSP1 AASS NUCB2 TBC1D13 RIDA ACP3 AHSG ANXA5 GCSH KCTD14 MACROD2 LUM SCRN2 HEBP1 UBC TMEM201 ADH5 TRPV2 IDH2 GK DES STAT5B GNG7 TFCP2 MT-ATP6 FHL1 MTERF3 KREMEN2 GGH PRKCSH LAS1L ABCF2 HSD3B2 PPP1R9A XPR1 COL6A6 SLAIN2 RAB3D PUM1 PLCB3 TMEM102 LAP3 ATP6V1D FAAH SLC3A2 CSRP1 PPP1R7 DPYSL2 H2AX CCDC6 PRDX2 HYOU1 SLC5A6 TMT1B PEX14 CNN1 DCTPP1 SCN7A MTPAP CDK11A SCNN1A RPS20 EMC7 GAMT HECTD1 RFT1 ADAM10 PIGR AOC1 EHD3 COL14A1 KCNK1 GPC1 GRN CIRBP BAG1 MKKS ANXA2 SERPINC1 KIF6 PARVA ADAMTS16 PSPC1 PTBP1 SMAD1 CYB5A PM20D2 KIAA1755 CRELD2 ZC3HAV1L GALNT6 APOA2 FAP HSP90B1 VMA12 ADRM1 FHOD1 COXFA4L3 LAMA4 LMCD1 IGFBP3 GFM1 PPIF CALR SNX3 TNS2 GSTA2 OAS2 MRC2 KIRREL1 GNB4 HTRA2 FBN3 ELMO2 OLFML3 BANF1 SCAMP3 SNTB2 EIF3D CALCOCO1 GSTP1 TRMT10C ALDH16A1 TGM1 MRGPRF MINK1 RPS12 MYH14 FASTKD5 ENDOG FABP3 PAWR CS GXYLT1 CSNK2A2 LRRC59 DCN S100A8 TM7SF2 FHL2 EIF3I CAMK1 LTBP4 TOR1AIP1 PRDX4 NDRG2 ALG3 SORBS2 TMX2 BCL2L1 WDR87 LSAMP ELN CADM3 SLC41A3 ALG8 SERPINB6 COPS4 GOLPH3 UBE2O SELENOT ELANE TMEM35A MIX23 ARPC1B NAT10 HLA-DMA ENPP4 PPM1B ADGRA2 VWA2 ABLIM1 SQOR KCNT2 RBP4 ITPR1 CPZ H2AC21 ADD1 NAMPT ATP6V0C GDI1 PIGU NAP1L4 CDKN2C EMC4 HSPB6 COL3A1 PYCR2 PRELP IFT140 MRPS33 ERGIC3 TAGLN ST3GAL1 FGFR4 VAT1 PAFAH1B1 SUMO2 APOC1 AGPS ADRA2A AFM METAP2 CNRIP1 RPS29 S100A9 EPCAM VTN IER3IP1 HUS1 MACROH2A1 MRPL41 GLO1 PXMP4 RPS3 SLC22A3 RFC3 PID1 COL6A3 NRM GGT5 NANS PACSIN3 SLC25A5 HBB MRPS23 MT-ND2 HYCC1 UQCRH ARHGDIA WNT5B ARMCX3 C19orf25 CFHR1 NOTCH2 SUCLG2 CA1 SERBP1 EMC8 PPIC HMGCR HLA-DRB5 GAPVD1 HSPG2 LPAR1 ITGAM TTR FXN MTIF2 FERMT3 CELF1 COL4A2 KLK6 FLNB RPL12 HCCS MRPS12 TMED3 KLHL4 CYP17A1 HTRA1 TMEM165 ENPP6 RPLP1 CZIB GDAP1 TBCE COMTD1 ANPEP NFIA EIF3H AURKAIP1 IDI1 TSPAN1 PUS1 LMBRD1 DMBT1 BPNT2 RPL9 DIRAS1 KRT86 EIF4A2 ADGRG4 NHERF2 BDH1 ABCA8 H1-4 OAF MGARP PLSCR3 RMDN1 ALDH1L1 FSCN1 RRAS TMUB1 SLC33A2 SDF2 ECHDC1 NCEH1 PYCR1 EPPK1 TXNL1 MX1 PLSCR4 FCHSD1 C5 DYNC1I2 COL1A2 PDIA4 RCN1 METTL16 EDNRA SMIM13 KANK2 SGCD FOLR1 SLC25A30 LTBP1 CYP4B1 MRPL49 TSPAN3 MAPK4 HMOX1 AKAP1 SPINT1 GP9 COL8A1 HLA-DRB1 TOMM40 OGDH H3-7 TBCB NT5DC2 EFEMP2 DPP4 JAK2 BCAT1 MANBAL CD99 SLC25A13 FBF1 IFITM1 RCN2 ACTR1B ETFRF1 CHST14 MIIP NPTN CRABP2 GJB2 FXYD1 LRRN3 SELENOH CNTN1 HLA-DRA ZNF648 KRT18 COL6A2 COL2A1 S100A4 TEX51 SSBP1 SIRPA RAB2A SCRN3 BCL2 CLEC14A COL4A6 GNA11 YKT6 HNMT RDX C1QBP PNPO COA4 PRDX5 HNRNPA2B1 DARS2 LRRN4CL TPPP3 ANO6 EIF3L COMMD9 GSTM5 PRKAR2B CAPN6 GLUD2 CMC4 NR2F2 TMEM160 EMC3 PRKG1 HSPA12A FTL CYP4X1 NUDT4 RBP1 HSPA5 PRPS1 ENTPD5 ACO1 TMEM43 NID1 IDH3A ABI3BP INHBE ESD TMEM245 PKP3 MRPS15 XRCC5 F12 MIA2 SLC25A25 GPC6 CD180 XPC COQ7 TALDO1 MIEF1 ACTC1 S100A10 PDIA6 GRAMD1A CLPX SLC16A3 NUDT2 PODN SERPINA4 LPP PAFAH1B2 ERO1A CD63 KRT16 HMGCS2 CAV2 NAPSA TLCD1 ANK2 FAU VTCN1 GNG12 TMOD2 HMGB1 TOMM5 P3H4 PRSS21 CMA1 BTN2A1 TMEM14C SLCO2A1 TBC1D2B NOVA2 GSTM4 SARM1 EHHADH OCIAD2 CLGN STOM POLR2E EPS15L1 HERC5 KNG1 TMX4 SDHAF3 PDK2 RAB24 TMEM106B SLC2A3 CAVIN1 LGALS3 AIFM1 ACY1 DNAJC9 UGT8 TMEM205 TSPYL5 CD59 PECR OPTN TNFSF10 DCTN3 RILPL1 YBX1 PCYT2 GSN CMPK2 TRNT1 ILK PHB1 DRG2 COL5A2 GATM PEBP1 SLIRP STX6 OTULIN ALAD

Column: 13167_2019_Article_170.nxml--Gene
Caption: system by multivariate regression analysis. The regression coefficient for hub molecule was generated (Table **3**)  Regression model for survival risk score system based on 102 hub molecules as independent variables and overall survival (OS: days) as dependent variable*B(Constant)HIST1H2BKALBRRAS2HIBCHEIF3ERPS20RPL23A
Genes (102): MRPL54 DNAJB1 COL10A1 LUM MRPL53 H1-10 COL6A6 MACROH2A1 H1-0 GSTM1 P4HB MRPL51 ECHS1 MRPL49 COL2A1 ITPR1 GNAI1 SRPRB PECR OGN MRPS9 RRAS2 GLDC ALB COL1A1 ASPN RPL9 RPS3 BDH2 TXNDC12 H2AX EIF3D COL14A1 COL16A1 HEBP1 ECHDC1 GNB4 RPL23A RDH10 H2AC21 ERP29 ADRA2A RPL12 CXCL12 H2BC11 RPS19 MRPS12 GPX7 GSTM2 MTIF2 COL3A1 ACTR1B RPS20 RRAS ECI1 GFM1 TUFM PDIA5 TSFM PRKACA EHHADH COL6A1 SEC61B H1-4 HSPE1 HYOU1 H2AC12 ALDH1L1 AK1 ACAA1 DHRS2 TALDO1 MRPS23 HIBCH COL6A2 H2BC12 ALDH1A1 XRCC6 ALDH18A1 GGT5 BANF1 MRPS15 MRPL41 VAT1 HSD11B1 GSTM5 MRPS6 COL8A1 MRPL46 PRDX4 EIF3E DNAJC3 GSTM3 HSPA5 ADH5 H1-2 PRKACB COL4A2 EIF3I PRELP GSTK1 H2AZ1

Column: 13167_2019_Article_170.nxml--Independent_variables
Genes (7): EIF3E RPL23A RRAS2 HIBCH RPS20 ALB H2BC12
